Gene lists read by software from the paper's tables and supplementary files (Rummagene). Names were converted to human gene symbols, whatever the organism studied; row order is not kept.

Genes (300): ABCC1 ABCD3 ACIN1 ACLY ACTN3 ACTN4 AHCYL1 AKT1 ALDH3B1 ANK3 ANXA2 AP2A1 AP2A2 APOL2 ARGLU1 ARIH1 ASS1 ATL3 ATM ATP12A ATP1A1 ATP1B1 ATP2A2 ATP6V1A ATP6V1H BAD BAG3 BAG5 BCDIN3D BCKDHA BHMT BOP1 C6orf47 CAD CAPN1 CASC3 CCAR2 CCT2 CCT3 CCT4 CD44 CDC23 CDC37 CDC42 CDK1 CEBPB CFL1 CHD1 CHP1 CLIP1 COL18A1 COMT COPB1 COPB2 COX10 CPT1A CRAT CRIP2 CRK CSKMT CSNK2A1 CTNNB1 CTPS1 CTTN CYFIP1 CYLD CYP2A6 DCAF13 DDX47 DHRS7 DICER1 DLST DNAH10 EBNA1BP2 EEF2 EFHC2 EIF2A EIF2AK2 EIF2AK3 EIF2S2 EIF3K EIF4A1 EIF4B EIF4G1 EPHA2 ERBIN ETFBKMT EXOC7 FOLH1 FTSJ3 GATM GBP2 GCDH GCN1 GFPT1 GFPT2 GLDC GLUD1 GNA11 GNL2 GPAT3 GRB2 GTF2I HEATR1 HMGA1 HNRNPA1 HNRNPC HNRNPD HNRNPL HPS5 HSP90AA1 HSP90AB1 HSP90B1 HSPB1 HSPH1 IKBKB IKBKE IKBKG IL22RA2 IMP4 INTS1 INTS3 IQGAP1 IQSEC2 IRS1 IRS2 ITCH ITGA4 ITGB1 JAK1 JUN JUP KARS1 KIF1B LBR LDHB LEMD2 LMNA LMNB1 LOXL3 LRRC59 LTN1 LYN MAGED2 MAP3K5 MAP4 MAP4K4 MAPK1 MAPK14 MAPK3 MAVS METTL13 METTL16 METTL23 MLF2 MPRIP MRM1 MRPL21 MRPL41 MRPS14 MRPS18A MRPS28 MRPS6 MSH6 MTHFD2 MTOR MTUS1 MYBPHL MYH10 MYH9 NACAD NANP NAP1L1 NAP1L4 NCAPG2 NEU3 NFKB1 NMT1 NOL9 NOLC1 NOP2 NPLOC4 NSA2 NSUN5 NUDT21 NUMA1 NUP155 NUP160 NUP188 OASL OCLN OTC PANK4 PBXIP1 PDHB PDIA6 PDS5B PELP1 PFKL PHGDH PIK3CA PKM PLCB3 PLCG2 PLEC PML POLR1C POLR2A PPM1G PPP1CA PPP1R13B PPP2R1A PRDM1 PREX1 PRKCH PRKD3 PRPF19 PSMB3 PSMC2 PSMC3 PSMD5 PTGES3 PTK2 PTPN1 PTPRQ PXN RACK1 RB1CC1 RBM22 RBM8A RNH1 RPN1 RPP38 RPS10 RPS21 RPS27L RPS6 RPS6KA3 RRP8 RRP9 RTN3 RTN4 SCD SFPQ SHMT1 SHMT2 SHROOM4 SLC12A2 SLFN5 SMC1A SMC2 SMG1 SMYD4 SNRNP70 SNX1 SON SP1 SPP2 SPTBN1 SRM SRPRB SRSF1 SSB SSRP1 STAT1 STAT3 STAT4 STOM STT3A STUB1 SUB1 TAP1 TARBP1 TAX1BP1 TERF2IP TESK1 TESK2 TFB2M TFRC TGFBR2 THUMPD1 TLN1 TMT1A TNN TPR TRIM28 TRMT2A TTYH3 UPF1 USP3 UTP20 UTP6 VASP VCL VDAC1 VDAC2 VDAC3 WDR33 YTHDC1 ZYX
Column: mmc8.xlsx-summary-Gene; mmc8.xlsx-rep1-Gene; mmc8.xlsx-rep2-Gene

Paper: PMC12552919
